Gene lists read by software from the paper's tables and supplementary files (Rummagene). Names were converted to human gene symbols, whatever the organism studied; row order is not kept.

Genes (2396): CENPF MRPL54 SAP30BP GSPT1 YIPF5 PLOD2 SSBP1 DDIT4 TUBB4B SAT1 TIMM8B ETFB THUMPD1 TNFAIP2 RHBDL2 HLA-B EMC7 GNAI3 CALD1 NOB1 H2AC6 NOC3L TM4SF1 C9orf78 PAK1 RPL27 TMSB4X WAC GCC2 SYNE2 MRPL39 UQCRC1 CLIP1 NDUFS3 KARS1 SEL1L EIF2S1 CSNK2A1 CYB5A ACAT1 RPL34 UBL5 DNAJC9 HSPA4L AKR1C3 TSPYL2 IER2 NDUFS4 DPM1 FDCSP RPS11 RARS2 BECN1 RPS21 ZCRB1 PTPN11 HMGB1 XPO1 USP10 ADK BPTF PDS5A MNAT1 PITPNB PCNA DNAJB6 DCBLD2 BID SRI MRPS9 WDR45B TOP1 NDUFAB1 BTF3 SLMAP RPL10 HES1 NOP53 BOD1L1 SON PCBP2 ATP1B1 RDX FNDC3B KIAA1217 GLS CARHSP1 SRA1 SAV1 HNRNPA2B1 RPL36A CYP1B1 KRT17 FXR1 KMT2E POLR2E SLTM PRKDC CMPK1 TGFB2 ATP6AP2 VPS4A PET100 NDUFB3 EEF1A1 COX6B1 STIP1 ARCN1 BEST1 PRKAR1A MRFAP1 UBE3A SLC30A9 C6orf62 HNRNPA1 DNAJC15 MPZL2 EIF3F PSMD4 POLR2G PRXL2A FHL2 PCMT1 DKC1 ZCCHC17 H1-3 MRPL17 PRRC2C PDIA4 EIF3H MORF4L1 PIK3R1 THOC2 MRPS12 OGFOD1 HNRNPA3 TXN CETN2 ZNF644 HPF1 SRSF11 RPS3 RPL30 NDUFA8 MRPS24 RTCB SETD5 HDAC2 MTLN PSMD10 RPL29 BRK1 HNRNPR PSMB2 CHORDC1 ACBD3 BTG3 COPS8 AKAP13 LDHB UBA3 RUVBL2 RPS26 BLOC1S1 MRPL42 RPL7L1 PGAM1 SCAMP1 TFAP2A EEA1 KRT6B VDAC1 MMP7 DDX17 USP1 FAM133B GLIPR1 RPL4 UQCC2 RPL12 KLF9 SPTLC2 CDV3 SNRPD2 CHD2 IFITM3 RND3 LDLR CCDC43 MT-ND4L SPARC GADD45GIP1 ASAH1 PRR13 BRD2 EIF3J CHCHD1 PLP2 TAX1BP1 RPL19 PCNP ILF3 MCM3 RO60 GPBP1 SMDT1 CTSV RBM3 OSTC UQCRQ ETS2 CCDC186 PKN2 CXCL8 ZMPSTE24 JUND TCEAL4 UBE2A NANS CCDC25 MRPL32 ADRM1 MBNL1 WDR1 EIF1AX RPS13 H3-5 CBX5 WBP4 TUBGCP2 EPS8 ZC3H15 RPL39 PPID RNF181 PLAUR MT-ND6 IWS1 UBA52 SEPTIN10 DDX46 RPL13A SMNDC1 PEG10 ATP5IF1 OS9 NUDT5 VPS36 MRPS14 KMT2C MCM4 CFDP1 LRPPRC SNX4 IPO7 SAFB DSP TK1 CIRSR ITGB8 CFAP298 CHMP3 C2orf15 C1D RBM25 EIF2B3 SMC3 TBCA SPECC1 SNX5 KLF10 ECH1 ERGIC2 MTUS1 GTF2F2 PUF60 SRRT ADH5 NONO TMEM50A BHLHE40 BNIP3 EFNA1 MFF DDX18 PAIP2 YWHAB ACTR2 PAWR CD55 HSPD1 KRT14 VTA1 UBE2T PDCD6IP ACTR3 TFAM TRAPPC3 CTNNB1 ANP32A TRPS1 H1-2 APLP2 WDR12 ABRACL MICOS10 NEU1 ANXA3 POLR2K VEGFA RAC1 CRIM1 ORMDL2 MED28 VASP NQO1 GMNN USP14 SSU72 BROX TRAM1 ZKSCAN1 LAMTOR1 ANKRD12 RPS15 KHDRBS1 COPZ1 DSTN ARID5B ZNF326 PPP4C MT2A BCAP31 WASF2 PRDX1 PNRC1 DEFB1 COTL1 PRDX6 SMG1 STAT3 GADD45B SRSF6 RSL24D1 KPNA2 GPX1 RGS10 PAFAH1B1 PRDX5 ME2 RPL15 VBP1 TMA16 CHD9 CCT5 CHCHD7 WWTR1 XRCC5 ARRDC3 CLNS1A AHSA1 TNFSF10 NDUFA2 DUSP1 TNIP1 DCTPP1 PAFAH1B2 RABEP1 SCOC SDF2L1 SMC5 SLC25A3 PMP22 PTS CSE1L RPL32 ATF3 KPNB1 LSM1 HDAC1 VCL METAP2 UBE2I CIRBP DARS1 SREK1IP1 SCARB2 USP48 PDCL3 IER3 RPL18A LY6E SMS MIA ETF1 MARCHF7 VMP1 SLK GLO1 KLF5 GOLGB1 CCDC167 GALNT2 VCP PPA2 SERPINE2 PUM3 SDHB HAUS1 UPF2 TMED9 RTN3 DYNC1LI2 ZFP36L1 S100A9 NUB1 EIF2AK4 PFDN5 PRP4K PRRC2B PPP2CA HSP90B1 MICOS13 ARPC5 TPM4 DNAJC1 TNPO1 ORMDL1 MYL12B SUMO1 FAM204A TXNDC12 RPS28 DMAC1 HSPA1B CYP51A1 PTN METTL9 NUSAP1 EIF4A3 BBX SKP1 UQCRB RPS4X MRPL40 CCDC59 LITAF CCNL1 UTP11 VPS13C RPL6 LAMC2 ARL4A MRPL48 PPIB PLK2 CENPK POLR1F HNRNPF PRELID3B MANF KLK6 MPZL1 MRPL47 TSG101 CD151 FAU RFC1 RAD23A LTF KIF5B ATP5F1A SCNM1 TCP1 TYMS NCBP2 C11orf58 CDK6 SNRPB EXOSC3 TRIP11 COPS9 HM13 PSAP BRD8 EIF3D TALDO1 EIF4A1 KIF20B HTATSF1 YWHAZ RPS10 TIMP3 CAMK2N1 MRPS28 ATG3 SETD2 AIG1 TBL1XR1 POLR2F RPL41 HNRNPH3 ARL3 DMKN PTGES3 STK3 STAMBP NDUFB2 ATP5PO ATP5F1E RNF145 CASP6 SDCBP U2SURP TTC1 PFDN4 DTYMK NUPR1 CHMP1B KDELR1 KDELR2 RBBP7 PFDN1 C12orf75 PHB2 RSU1 S100A6 ALDOA ATOX1 GCLM DNAJC7 KRTCAP2 NFKBIA TRIO NAA20 NDUFAF3 MRPS10 SRSF7 CKAP2 ILF2 BRCC3 CDH1 HADHA MFSD1 PRMT1 BTF3L4 MRPS34 MYDGF STK17A IRX3 ELOVL6 RWDD1 EIF2A HSP90AA1 USP8 SERP1 SWAP70 FKBP1A CCL28 MRPS5 RPS7 COX8A RPAIN PPP2R1A TMED4 PBRM1 ATP6V1E1 VKORC1 CD59 RBM28 RER1 PFN1 ARGLU1 PSMA4 FBL UBC PTCD3 DDX1 PPIA CHMP2A NUDCD2 SMARCB1 TRMT6 NUDT21 PSMA6 KRT19 CD63 AREG ZC3H14 ECI2 RALA GGCT B2M FXYD5 KMT2A LSM4 OCIAD2 NSA2 RPL26 AURKAIP1 HNRNPC CRCP DYNLRB1 H3-3A EIF4A2 DNAJC8 MRPL13 CIAO2B TXNDC17 RPL38 RBFOX2 YTHDF2 RPS15A GLRX2 RCN1 SRSF2 ARL1 NAP1L1 LAMTOR2 BUD31 CEP57 ATXN7L3B CLDN7 RB1CC1 ANKRD30A WASHC3 MRPS25 LAMP2 SMARCC1 SCP2 KLF4 PTPN1 APPL1 SLITRK6 RPL35 RDH11 ODF2L AP2B1 SEMA3C FNBP4 ADIRF SMARCA5 IP6K2 RERE SLC39A7 GOLGA2 BCL6 LAMC1 GTF2A2 TAF7 EMC3 FAM120A RAB1B RPL22 TPRKB MRPS21 UBE2H MRPS11 SFN PHPT1 TNRC6B TOP2A ZNF706 GLG1 MIA3 ING2 TM9SF3 RBM17 SENP6 HMGN2 SUPT6H MRPL11 CLK1 WEE1 SDHC MYCBP USP53 PPFIBP1 NOLC1 TPGS2 SCAND1 USP34 BEX3 SSB SUDS3 PKM GALNT3 PFKP FAM162A CIB1 UBA5 BTG1 ARPC5L PDCD5 COPS2 SNAP29 ATP5MC3 MRPS18C SMC2 UBXN4 MRPL36 LAMA3 ROMO1 MTDH NASP TXNDC9 ANXA2 SKIC8 UFD1 FKBP2 HSD17B12 EXOSC8 ZNF511 OPTN CAV2 TIMP1 LLPH UQCRC2 RPS12 UQCRFS1 ACADVL RPL31 REEP5 LARS1 PHF3 SAA1 ACP1 SRSF4 SREK1 PSMA7 ITSN2 KLF6 SLC25A39 FAM114A1 CDC42EP3 RRBP1 ZNHIT3 MRPL19 CENPW MBD4 ARHGAP29 CDK7 THOC7 PALLD KIAA1143 MED10 TMEM14C LPP ARFGAP3 ACTL6A ATP6V1C1 SAP18 TMOD3 NOL7 SMARCE1 PAICS KRT7 TIMM13 ARPC1A AFG3L2 MRTO4 COPB2 HNRNPUL1 GRPEL1 RPL36AL COMMD6 MRPL16 ESF1 DYNC1I2 XBP1 CDC37 GRAMD2B NDUFA10 NDUFB5 SDCCAG8 SCFD1 CFLAR ASPH COPB1 NUDT9 MRPS31 TUFM PNPLA8 P4HA1 ALCAM PRSS23 RPL21 ARPC1B BAZ1A HNRNPA0 SUPT16H GNG5 SELENOW MACF1 NUFIP2 COMT ANAPC5 HSBP1 PPIG DAP3 SLC25A5 M6PR SINHCAF FTL PTMA RFC3 CSTF3 KRT5 OFD1 TMSB10 TSPO TUBA1B SRP9 COX14 MZT2B GHITM H1-4 PBDC1 TKT RBM27 AHI1 SMIM15 ECHS1 USP16 MBNL2 SUCLG1 CPNE3 TMCO1 ANPEP CLIC1 MIEN1 RAB10 PABPC1 SEC61B ITGA2 ECHDC1 SLC3A2 MAP3K13 SEC63 EXOC5 NDUFA1 TMBIM6 CDCP1 DLGAP5 BLOC1S6 ATXN10 COX17 DDX3X DCAF6 SLC4A1AP NDUFAF2 LIMCH1 HMGB2 RMDN1 ARF4 GOT2 SRSF3 SERPINB3 PTRH2 SH3BGRL3 TMEM242 CCDC6 ARL6IP1 YTHDC1 NOPCHAP1 DNAJA2 PTTG1 USO1 NAP1L4 GTF3A PSMB4 TRA2B HSPB1 CDC50A ELF3 ZC3H11A LAMTOR5 HDGF RHOC NDUFB10 TUBA1C GSTK1 CAPZA2 OAT AAMP DIS3 TNFAIP3 NELFE H4C3 ACTG1 CCNL2 AP1S1 G3BP2 NEDD9 MLEC SLC20A1 FYRD1 CIAO2A SF3B5 ATP1B3 EID1 TRA2A HP1BP3 PHLDA2 TOX4 LMAN2 LGALS1 CYB5R3 RUVBL1 CPNE1 RGS2 ENAH ABCF1 MALSU1 NEDD8 AUP1 CLTA MYADM RAB11A NDUFB4 RPL11 COA3 SELENOT BCAS2 PSMC4 WDR83OS PRELID1 GALNT1 DSG2 UTP14A PSMB5 DECR1 FOS YWHAQ SPCS3 SRRM2 CBX3 COX7B SUCLG2 CNOT2 RBM19 PRDX3 TMEM45A ACTN4 TSN PNN DDRGK1 CTSC MIER1 ACSL3 PSMD13 EIF3M MSN PTPN2 RPL18 CNBP NDUFB9 SKIL UBE2G2 MTHFD2 PCYOX1 NCOA7 RBPJ PCLAF SERINC3 LSM6 NDUFS7 BSG MT-ND1 MYO1B EBNA1BP2 DYNC1LI1 DHCR24 CCDC137 TPI1 KCTD9 NARS1 FAM50A CUTA UBE2K RPSA2 MBTPS1 PLAAT3 GNL3 ANP32E RPS20 PTP4A1 ITGB1 C19orf53 UFC1 RPL8 KTN1 IFI27L2 AP2M1 RRP7A FBXO9 GNPNAT1 PLSCR1 NOL11 UACA TUT7 GINS2 C12orf57 PPP3CA CERT1 COX7A2 NPC2 RPS6 NDUFA5 RAN GNG12 TCF25 SEC11A MRPL33 CSTB JMJD1C RBMX HSP90AB1 ERRFI1 TSLIG2 PEA15 TIMM17A TSC22D1 ABI1 DEK CRYAB REXO2 CHI3L1 UBE2D2 UTRN RPL9 RNF213 KGD4 VPS4B TRIB1 DAAM1 NAA15 CHD4 DRAP1 DIO2 S100A2 SLPI SEC13 BRIX1 RPLP0 CAP1 ATF6 IFITM2 SET STOML2 CDKN3 IGF2BP2 RTF1 SIL1 CAMLG GOLGA4 PSMB6 NDFIP1 HAT1 LTA4H PAPOLA SRP54 CNN2 ANXA5 CALM1 PLIN3 HDLBP EML4 TPM2 TRAP1 LEPROT SPEN RHOB PPP2R2A YIF1A CPA4 AIMP2 TMED10 SLBP LSM5 RPS27A HIGD1A UPF3A CAVIN3 POMP PIN1 PSMD1 UBE2D3 NDUFC1 HSPE1 CAV1 PSMD12 HMOX2 ATAD2 IL32 NDUFA6 PSMC1 PSME1 GALNT7 FXYD3 SERF2 RPS19BP1 NFE2L2 SCAF11 EIF3E PRPF38B KRT18 ID1 IFNAR1 MMADHC MRPS15 CXCL2 EIF3G SNRNP70 ARF1 SARAF DYNLT3 WDR43 MTCH2 TMEM167A CHCHD3 DYNC1H1 C8orf33 PSMB7 VRK2 AFDN H2AZ2 RANBP1 PLRG1 CAPZB MTIF3 PPP1CC ID3 XRN2 SGCB CD44 NDUFA11 CYC1 BAG5 HYOU1 HNRNPD HSPA14 COX7C UFL1 LRRFIP2 ACTN1 FMC1-LUC7L2 PDCD4 SDAD1 HARS1 SYAP1 SYNCRIP MRPS35 RAB8A DDX5 MT-ND4 KLK8 TFRC HNRNPH2 PPP1CB ATP5F1D TIMCC PAM DEF8 RHOA PRDM2 ADAM10 MRPL41 DEGS1 ITGAE RBBP8 PTBP3 SUCLA2 PRDX4 RPLP2 PNKD CSNK2B ATP5MG SLC38A1 HMOX1 MRPL24 MRPL14 CCDC47 MTAP LSM3 RPS29 IFRD1 TIMM44 MRPL15 RBBP4 ARID4B REXO4 MRPL50 PDCD6 CFAP36 BAZ1B HK1 EFCAB14 CISD1 GUK1 KRT81 CNIH1 UXT ZFP36 SMARCC2 GGNBP2 BNIP3L NAA50 GIGYF2 LARP4 GABRP EIF2AK1 NUCLEOLIN CMTM7 RPL10A MT-ND5 SPRYD7 GPATCH4 SF3A3 FTSJ3 JUNB PAK2 MAFF KRAS DDX52 GART CLU NBN EDF1 TSLIG1 ZBED11 HMGN1 CRIP2 ASS1 HLA-A COX5B STMN1 S100A11 FUS RAB7A TUBB PERP UGCG COA6 NUTF2 PHLDB2 MT-CO2 SRP14 TMEM9B BIRC3 AFF4 PRDX2 MRPS26 F2R WAPL SEC62 PGD SLC38A2 ENO1 VRK1 EXOSC10 ACTR10 MT-ATP6 RPL26L1 RPN2 CST6 HNRNPDL CCNB1 UBE2N NDUFB11 DST CD47 TMEM165 SUGT1 CYBA NOP58 YBX3 TMEM87A SELENOK SSR4 DNTTIP2 DDOST NDUFA13 NAE1 ERO1A TANK PPP4R3B SPINT2 ALDH1A3 MPC1 AATF ARPP19 JAK1 ZNF146 COPS4 NME1-NME2 ENDOD1 CAND1 TPM3 RPSA PDE4B ZNF292 RPL13 PNISR VAPA TBCB NSD3 CENPU ANKRD36C GPX4 MRPS7 COXFA4 SNRPD3 MATR3 PNO1 CASP3 EFEMP1 SELENOH HSPA8 HNRNPAB NEMF MFAP1 SFXN1 DDX42 NRDC RPL28 TARDBP RPL5 SNRPC SLC25A4 TMEM18 HBS1L MPHOSPH6 GAPDH ENY2 TRAPPC1 FOSB ZNG1A TMA7 BTG2 VDAC2 TMEM147 RPL37A SAR1B GBP2 EIF2AK2 MRPS18B CSNK1A1 ATF4 PMPCB LAPTM4B PSMA5 CNDP2 HIGD2A RTRAF PRC1 SAA2 GPRC5A STMP1 PA2G4 PTPMT1 TLN1 OSBPL1A CHMP5 GGH MRPS6 ARLN CITED2 COMMD2 CAPN2 RAP1A CD46 KLK5 TES GPI SH3GLB1 ETS1 KRT6A STXBP3 CTBP2 SOX9 SEC31A ANAPC11 PSMG2 CALM3 ACIN1 SQSTM1 IFI16 APEX1 ANKLE2 ZNF638 DDX24 NPM3 EIF2S2 SOX4 COX7A2L POLR2H CWC22 TMEM183A ATG12 NDUFV3 FAM3C ELF1 SF3B6 BCCIP HNRNPU CCDC124 SURF6 EIF4G2 MRPL1 MORF4L2 ETFA FKBP5 PDCD11 HMG20B NRBF2 CINP DNAJB11 MT1X RPS9 RPL3 EZH2 RPL7A RBIS YBX1 LUC7L3 NSFL1C SQLE PSMD7 SOD1 SNX2 SOCS6 RPS23 SDC4 MRPL4 TSLIG3B RPS25 MPHOSPH10 COX6A1 UFM1 PPP1R7 ITGB6 ACAT2 ALDH7A1 SFPQ RPL22L1 IMP3 RPS19 SMCHD1 HSBP1L1 SPCS2 CWC25 CLTB KLK10 LDHA GCSH KNOP1 UBE2V1 CTNNBL1 MIF DSC2 PARK7 EEF1D DPM3 THBS1 FYTTD1 LMNA ITPR2 ST13 HIF1A RPLP1 SLC34A2 SH3BGRL SLIRP MRPS23 CYCS SF3B1 UQCR10 TSTD1 TWF1 METTL5 MYO6 DCBLD1 TUSC3 DNAJC10 TCEA1 RNF7 SBDS ACTR6 CCNC COX6C EIF2S3 RAD50 ADSS2 TXNL1 PSMD14 ISCU HEXIM1 RNASEH2C SF3B2 HMGA1 RAMAC SNU13 UBE2L3 SUB1 LGALS3 RPS3A NDUFA12 ALG5 DCTN6 RAB13 PGRMC1 TIMMDC1 SNAP23 NCBP3 COA4 PHF20L1 MT-CYB SLC25A6 HMGN3 NDUFS2 SNRPF HNRNPM YY1 DBI LAPTM4A USP15 RPS2 RAD21 UBE2B PTMS EBP PNPT1 ARL6IP5 CCNK DYNLL1 KRT16 NOP10 LAD1 EIF3K NOP16 CALM2 TMEM123 HINT1 SLC12A2 POLD2 PRPF40A U2AF1 ANKRD11 DDT GNAS CCT6A PSME2 ARHGAP18 DUT SERPINB4 FDFT1 NME1 ATP6V1F SMC4 MTIF2 PSME4 NRBP1 P3H2 RECQL MT-ND3 SNX6 AIMP1 PPDPF EXOSC9 LMAN1 MTPN COX4I1 ZCCHC10 STRAP CD9 ILK TOMM7 RPS27L TAF9 MYH9 CUL2 PHLDA1 TRMT112 SSRP1 YES1 CCDC90B MIX23 ELL2 TUBA4A SMC1A S100A13 ACAA2 CMTM6 PMEPA1 TXN2 TMED2 SNRPB2 ENO3 LRRC59 TSR1 NDUFB1 RPL23A KRR1 SRPK1 SRSF5 ITGA6 ERGIC3 TSLIG3A PDIA6 IFT20 ARPC2 MYL12A PPIL4 NFKBIZ EIF1 RAB11FIP1 NFYB TIPRL MRPL35 PPFIA1 EIF3L DENR UBXN2A MRPL3 ATP5F1C RACK1 ERP29 GSTO1 SRPRA CD58 CTSB MKI67 NKTR P4HB PLEKHB2 FNBP1L JUN MCL1 MAPRE1 CXCL1 SUPT4H1 TCEAL9 SEC11C AASDHPPT SH3KBP1 TMEM126B EEF2 RABAC1 TMX1 NDUFA3 MCUB GRB2 ANLN PDAP1 HEBP2 TCN1 NPEPPS RARS1 FIP1L1 DLD TARS1 LYRM2 LYPLA1 PPIC CCT3 EEF1B2 LAMB3 PPA1 GOSR1 ATP5F1B NPM1 ATP5ME PHB1 HELLS ZC3H13 CHLSN PPP1R15A RALBP1 IDH1 MAGOH MACROH2A1 TNFRSF12A RPL36 FH NDUFA9 ACTB HSPA1A CLTC TM9SF2 GATA3 IGFBP3 NDUFS5 GTF2F1 TMEM258 MT-ATP8 CBX1 AKIRIN1 ATP5PD COPS6 ATP5MJ CRIPT MSMO1 CEBPZ BMS1 RPS8 CLINT1 TAGLN2 OSBPL8 NFIC BZW1 UQCRH LSM7 RALB OCIAD1 RPP38 DDX21 JTB ELOA DDA1 LEO1 MRPL52 PMM2 SEC61G LXN DCTN3 DHX29 MRPL58 NOP56 CHCHD2 RPL7 ASH1L UCHL3 TXNRD1 DNPH1 PTPN12 C14orf119 GOPC ARPC3 MT-CO3 EIF6 CFL1 CTTN EPCAM MITD1 GRSF1 TOMM20 EMB PSMD2 CKLF UXS1 DFFA RPF1 WFDC2 MGST3 RBM39 SNRNP27 WTAP CUL5 TAF15 CACYBP APP CCNI SKA2 SNRPA1 MRPL23 TDG LARP7 SERBP1 ANP32B ZNG1B NDUFC2 MOCS2 PLS3 EIF4G3 MEAF6 PSMC2 MYOF FBXO32 JPT1 TPD52 PATJ RPL37 IQGAP1 SOD2 ZC3H7A H2BC12 S100A14 SYPL1 DYNLT1 RLIG1 ITGB1BP1 ERH RHEB BZW2 POLE3 FABP5 HSD17B10 NDUFS6 TAF13 SMIM22 VDAC3 ENSA MED4 GTF2I THRAP3 PGK1 CMAS RPS14 IDI1 CMSS1 NAA38 EIF4H SLC39A6 CNIH4 CNOT7 PPT1 SSR3 SERPINB5 DKK1 RPS27 GLRX3 MGST1 CANX UTP3 ATP1A1 BIRC5 HLA-E CHMP2B PACSIN2 MCFD2 NIFK UBB RPS5 RSRC2 ROCK2 NUDT15 BDP1 LAP3 SAFB2 PLXDC2 OAZ1 MDH1 CLDN4 PSMD11 BRD4 EEF1E1 AMD1 CCND1 ZFP36L2 MARCKS MAGOHB FKBP3 RRM1 GAR1 IMPDH2 TMEM14B ZMYND8 SP100 TUBB6 CAVIN1 DPY30 SMIM30 TMEM14A CST3 RPS24 MAP7 IARS2 HLA-C PTTG1IP VIM PTRHD1 UQCC5 NDUFAF8 CUL1 UBE2V2 EZR NIPSNAP2 C5orf24 STAG2 MIS18BP1 ACOT13 ZNG1E RCN2 PSMD6 PSMG1 PTGR1 FRG1 PSMB3 TRIR MCTS1 SVIP KRT8 LRRFIP1 MZT2A UBE2E1 MAK16 C1QBP NMT1 ANXA1 DNAJA1 DDX27 PCBP1 CXCL3 CMC1 ZFAND5 LAS1L EIF4EBP1 CNPY2 RSRC1 PSMC6 BCAP29 FLNA KLK7 CTSD H2AZ1 TMEM256 GTPBP4 CAPG SRP72 SPTBN1 SUMO2 DIAPH1 TCEAL8 TACSTD2 SFT2D1 RNMT IFNGR1 PPHLN1 MAP1LC3B TMF1 CCT8 STC1 TGOLN2 LYAR TMEM106C PDHA1 PPCS TRMT10C COPE TTC3 STC2 EMP1 MAD2L1 RAB5A MRPL51 PSME3 CAPRIN1 KRT10 ELOB FAM32A GABARAPL2 RPL17 PDIA3 VPS35 UBR5 POLR2L AP3S1 EIF4E2 CALR KATNBL1 TOMM5 PSMC3 RPL35A G3BP1 ANAPC16 GPATCH8 FAHD1 PFDN2 CGGBP1 GLOD4 SPTSSA POLE4 EIF4B MAL2 XRCC6 SLC25A37 CEBPD TOMM22 AZGP1 ELOC PFDN6 IK ATP5MK DHX15 PRMT2 EWSR1 CYB5B SEC31B PSMD8 CCN2 NDUFB7 LPCAT2 NAXE MYL6 SLX9 ANAPC15 RPA3 BAIAP2L1 UBTF TCOF1 SUZ12 CCT4 SERPINB1 CDC5L CD164 SNW1 H3-3B MRPL9 MTREX EMC4 JUP ATRAID PTPRF UCHL5 MRPL12 CDC73 KIFBP ZBTB38 PAIP1 IL6ST SNX3 DHRS7 HACD3 GANAB COX20 DNAJB1 BANF1 ZNF106 EAPP METTL26 TCERG1 TECR BAZ2B ZFAND6 SYTL2 ARIH2 SHOC2 RIOK3 CAMTA1 ATP5PF IRF1 HSPA4 FRA10AC1 CDK2AP2 RBM6 RAB1A AKAP9 ATN1 ZMAT2 PDLIM5 N4BP2L2 MET RFC2 RSL1D1 MRPL27 TPM1 LUC7L ZFR WWC2 SRP19 GNL2 NSRP1 TAF12 SLC25A24 PSPC1 GNG10 GFPT1 GINM1 CALU OGA TAOK3 B4GALT1 PSMA3 NUDC CASP14 EHF SEPTIN11 ARHGAP5 CDC123 NFU1 FUBP1 PAPSS1 SNAPIN ADAM9 CAPZA1 SDF4 RPL14 MOB1A NNMT CKS2 TCIM RPS18 TPD52L1 NDUFB6 CFAP97 THUMPD3 LRPAP1 NOL8 GTF2H5 DAD1 RPL27A CASP4 BAX YWHAH PSIP1 DHX9 ESD HIKESHI MED31 CTNNA1 ASNSD1 PRKCI HEXB CTNNAL1 NFE2L1 EIF4E EMC6 BNIP2 TERF1 TMPO NUCKS1 DNMT1 POLR2J YME1L1 YWHAE NCOR1 SUPT5H SEPTIN7 DNM1L RAD23B MEA1 SNX1 MRPL57 MRPL20 S100A16 PAK1IP1 PWP1 PEBP1 OLA1 ATP6V0E1 APRT PRPF6 MRPL18 PDXDC1 HNRNPK MGP TPT1 NUCB2 CLIC4 FSTL1 VAMP8 RAP1B MRPS16 MAP4 DGUOK UBA6 CDC42SE1 MICU1 TOP2B VPS29 WBP11 SFRP1 PSMB1 SNRPD1 CCT7 SKIC3 GPN3 COMMD8 RBM8A PPP1R12A ATP5PB UGP2 RBBP6 PPIE SEC22B SELENOS UBXN1 TPR HSPH1 S100A10 ATP5MC1 AHNAK SNRPG ADI1 EIF4G1 POLR2I AARD SMIM26 AP2S1 PPP2R5C SELENOF GTF2H1 HDDC2 SLC16A3 RTN4 YWHAG ATRX DDX50 GLUL ATP5MF TAF1D FAM177A1 PTP4A2 PSMC5 IFT57 NAMPT REEP3 SRRM1 HSPA5 H1-0 HSPA9 RAB2A COX16 ATP6V0B EIF3A UTP6 UBQLN1 CDC42 OST4 BHLHE41 PDLIM1 CTR9 UBE2C BUB3 USP47 SHTN1 PPP1CA RPF2 TRAPPC2L NCOA4 STAU1 MT-CO1 NOP14 GDI2 CCT2 SYF2 MT-ND2 DCAF13 RPS16 FDPS RAB18 DTD1 FTH1 PDHB EIF3I RNPS1 TUBA1A CLPX WSB1 LONP2 ZNF207 BUD23 ZRANB2 SLU7 ARL5A DNAJC19 SS18L2 SRSF9 CSDE1 TSR2 LBR MKKS MPLKIP SSR2 CEP350 PCM1 CA2 PHAX RARRES1 HMGB3 CAST CHD1 KIFAP3 TPX2 JKAMP SNRPE ANXA7 KRT23 ITM2B ACADM NT5C3A RAB14 NFIB PPM1G RBX1 GSTP1 MT1E VTI1B ATP5MC2 MRPL22 VPS26A GTF3C6 MRPS33 EGR1 PDCD10 SVIL ERP44 NICOL1 CWC15 RPL23 ATP6V1D NACA POLR1D ID2 PON2 DCUN1D5 CHMP4B TAF11 SPCS1 ERLEC1 PIN4 MESD SKAP2 LIMA1 LAMP1 ITGB4 BOLA3 MYO1C IMMT NIPBL SIVA1 MPC2 TXNIP NHP2 CCDC50 FARSB SSR1 CISD2 FAF2 TFG LSM14A PSME3IP1 NLN ATP6V1G1 NDUFS1 TSPAN3 LAMTOR4 EIF5A CNN3 COX5A TGFBI ATP2B1 HADHB MRPL21 ABCE1 CMC2 SYNGR2 ROCK1 MDH2 DNAJC2 ASCC3 NIPA2 PYM1 EPB41L2 RTF2 GUCY1A1 BLOC1S2 SUMO3 BCLAF1 HNRNPH1 LRRC75A CYFIP1 PPP4R2 SAR1A AK2 RSF1 DHX36 CKAP5 C5orf46 TMEM230 PARP1 SMU1 EPRS1 RPN1 EIF5 CCN1 DNAJC3 SPART TRIP12 TBX3 SH3YL1 MPHOSPH8 EIF5B KRT15 CCAR1 ZNHIT1 IFT25 CD2AP SPDL1 RIF1 CBR1 NDUFS8 ITPRID2 LIMS1 TMEM59
Column: Table_1.XLSX-4-DGE_of_CR_vs_NM_by_individual-Sample_23
Caption: Mouse pseudotime vs. CR expression. Arrow-of-time mouse pseudotime genes applied to genes expressed in CR cells  Click here for additional data file

Genes (79): TNNT2 PTEN RND3 SORL1 ITGB3 RDX ARHGAP35 CNN1 MAPK14 DNM1L PRKD1 MAPK1 DPYSL2 MTOR DIAPH3 ARHGEF2 RPS6KB1 ANXA1 PKN2 YAP1 LATS1 EZR RPS6 VASP PTPRE CNN3 SH3GL2 PKN1 ARHGAP24 ROCK2 FHOD1 PPP1R14A GFAP MYL9 PTK2B SRC NOS3 MAPK3 AKT1 SOX9 PARD3 DES CALD1 MAPT IRF4 PFN2 CFL1 STK4 EGFR TSC2 RB1 ROCK1 TNNI3 TIAM2 SMAD3 PFN1 DAPK3 STAT5B RHOA MSN LIMK2 VIM CAV1 PXN LIMK1 ELK1 MYL12B MARCKS DSTN STAT5A NPM1 PDGFRB IRS1 PTK2 STK3 RELA PPP1R12A KCNK3 ADD1
Column: Table_1.XLSX-5-ROCK_gene_set-Unnamed_0
Caption: Mouse pseudotime vs. CR expression. Arrow-of-time mouse pseudotime genes applied to genes expressed in CR cells  Click here for additional data file

Genes (41): RHOA ROCK1 CFL1 PPP1R12A MYL12B PTK2 VASP MARCKS EGFR RPS6KB1 DNM1L IRS1 LIMK2 MYL9 STK4 RPS6 SOX9 PKN2 EZR PTPRE CALD1 ADD1 VIM ROCK2 DIAPH3 NPM1 RDX PPP1R14A STK3 MSN CAV1 CNN3 DAPK3 PFN1 PARD3 ANXA1 DPYSL2 PFN2 RB1 DSTN RND3
Column: Table_1.XLSX-5-ROCK_gene_set-Overlap_of_ROCK_gene_set_and_CR_vs_NM_DEGs
Caption: Mouse pseudotime vs. CR expression. Arrow-of-time mouse pseudotime genes applied to genes expressed in CR cells  Click here for additional data file

Genes (330): G3BP1 MAPK13 MRPL37 KIF20A NONO HSPE1 RPL27A CDCA7 RUVBL1 E2F3 RPSA MRPS2 BCAT1 ABCB7 RPS19 NCBP2 NDUFB8 UBE2G1 WDHD1 SLC2A1 ZNF22 SQLE BANF1 ACAD8 PRPS1 CKAP2 EIF4B CHEK1 KIF11 GEMIN2 SMC4 BUB1B UQCRH POLR2F SRSF10 LYPLA1 MRPL39 PSME3 APEX1 PDHA1 CYCS PSMA7 RCC2 SUMO1 MRPL12 CLPP BLM TIMM44 DTL PRIM1 MRPL11 CDC7 RPL10A MRPL13 ELOVL6 SDHC CSRP2 GNPDA1 CDC20 ETFA RPP40 CHAF1A CCND1 PRIM2 SINHCAF CDC6 TIMM13 FBL EIF3K THOC3 KGD4 GMNN RACGAP1 PLK4 U2AF1 BTF3 LSM10 RRM1 STOML2 NIPSNAP1 STIP1 AMOTL2 GTSE1 SNRPD1 EIF4A1 ALDOC TIMM8A NUDCD2 UQCR11 WBP11 MYC MRPS30 YAP1 NDUFB7 RPA3 EIF6 POLD1 CTNNA1 CKS1B RPL13 PUS1 NCAPH MSH2 RPS12 NHP2 SMC2 SERPINH1 MRPL4 PPP4C RAB34 MRPS28 PSMB6 PCNA CHEK2 FGFR1 CCND2 TFF2 PDIA4 XRCC5 HADH CCNB2 HAT1 ERCC6L NME2 TEAD2 POP7 KRAS NME4 ADH5 ADSL AK4 MCM4 CDCA8 NDUFS2 TGIF2 CBX3 EXOSC7 MRPS17 NUP107 HNRNPK TRIP6 SET TP53 TTK KPNA6 TGIF1 EIF3A CCNA2 DARS2 BIRC5 OTX2 COQ3 EIF3L TCF19 ENO1 DLAT SOX2 HNRNPL NDUFA11 HNRNPAB RPS16 MID1IP1 NLN SNRPA GLO1 PARP1 CDKN1C HMGN5 SDHD EEF1E1 NOP10 MCM3 CDK4 NUCLEOLIN IARS1 MCM5 NT5DC2 COX5B TCOF1 RUVBL2 HSPA9 PABPC1 TIMCC NDUFB10 GLDC CSE1L ECHS1 EEF2 MTHFD2 MRPL16 UGDH RPA2 LSM4 RCC1 CRABP2 UTP18 BAX PHC1 SEPHS2 RCN2 NIFK CISD1 GJA1 NDC80 GSPT2 CCNF DAP3 WEE1 EXO1 GNA14 DPP3 RPS8 CTSC RPS23 GEMIN6 CDK1 PROM1 PIPOX MYBL2 HNRNPA1 PPM1G BRIX1 NOP2 PLK1 RPL22 MCM7 SNX5 ATP5PF PHF5A PSMB5 IPO9 MCM2 TIMM8B ORC1 TERF1 CCT5 ALDH7A1 FH ANP32E ATP5PO XPO1 TOP2A EIF3I TRIP13 MRTO4 DBF4 RPS3 JPT1 TMEFF1 GART EIF2S3 CDCA3 RFC3 RAD23B PDCD2 PHB1 WDR77 PA2G4 GNL3 TCF7L1 SLC25A5 VBP1 DLGAP5 VRK1 MAD2L1 LSM2 ERP29 BUB3 RAD18 KIF23 UBE2V2 CDCA5 SNRNP40 DTYMK AURKA SNRPA1 PSMD14 CKS2 NEK2 FARSA HSPA14 DDX18 SLC16A1 CDC34 HAUS1 SS18 NCAPD2 HELLS KPNA2 EIF2S2 RPS5 BUB1 SPAG5 EIF4EBP1 HMGB2 NTHL1 POLR3K YY1 CCNC DNMT1 PRMT3 LSM5 KIF4A POLE2 SSB KIF22 EMC8 NDUFA9 CDKN3 RPS27 MRPS18B RRM2 NIP7 HDAC1 MTF2 ZIC3 NDUFAB1 DEK AURKB DHX9 PRDX1 RNPS1 EBNA1BP2 MRPL15 PDPN PSMA5 FDPS PRMT1 LMNB1 NUSAP1
Column: Table_1.XLSX-7-ESC_gene_set-Embryonic_Stem_Cell_Gene_Set
Caption: Mouse pseudotime vs. CR expression. Arrow-of-time mouse pseudotime genes applied to genes expressed in CR cells  Click here for additional data file

Genes (318): TGIF1 EXO1 JPT1 SQLE GEMIN2 ERP29 MCM4 YY1 CSRP2 CDC34 AURKB GART ALDH7A1 RPL22 RCN2 HSPE1 ERCC6L RPA2 EIF4A1 UBE2G1 BUB1 DTL CLPP NIFK PA2G4 SEPHS2 SNX5 HNRNPA1 SUMO1 NUDCD2 RAB34 WDR77 WEE1 DAP3 MAD2L1 SNRPA1 SNRPD1 MRPL16 BANF1 MCM3 NIP7 SS18 PDHA1 CDK1 RAD23B XRCC5 FDPS HSPA14 CSE1L GSPT2 KIF11 TRIP6 COX5B POLR3K PCNA AURKA NDUFB10 BLM NT5DC2 MAPK13 MYBL2 ATP5PF CBX3 EIF3A GJA1 PRPS1 IPO9 VBP1 PDIA4 CHAF1A MRPS2 HAT1 PUS1 MRPL39 CDC6 RPS3 BRIX1 XPO1 RCC2 CHEK1 POLR2F NCAPD2 NDUFB7 EEF2 EIF4B CDKN3 SMC4 CDCA7 RPA3 CYCS MRPL37 DDX18 NCBP2 TMEFF1 KPNA6 TIMM8A EIF2S3 HNRNPAB MCM5 CCNA2 DTYMK ALDOC ETFA ADSL DARS2 KPNA2 CRABP2 NHP2 ADH5 NME4 NOP2 KIF22 MRPL11 PSMA7 RPS8 CKAP2 LSM2 PABPC1 THOC3 PHC1 TGIF2 PSMB5 ATP5PO NUSAP1 CCT5 NONO AMOTL2 NDC80 NIPSNAP1 CCNC SLC2A1 RFC3 STIP1 PHB1 CKS2 ENO1 MRPL15 MCM7 PARP1 RPSA PSMD14 NOP10 CTSC HADH BAX KIF4A PROM1 SLC16A1 EIF4EBP1 EIF2S2 TP53 TIMM44 POLE2 ELOVL6 UTP18 MRPL13 DEK ORC1 LSM10 TERF1 HMGB2 MRPS18B POP7 UGDH RPS23 RPS16 APEX1 RACGAP1 NCAPH MTF2 PSMA5 G3BP1 RPL13 PRIM2 PPP4C DPP3 RPL10A SDHC MCM2 STOML2 CDCA8 WDHD1 HAUS1 ANP32E AK4 TEAD2 HDAC1 TRIP13 HELLS DLAT DBF4 RPS12 RCC1 E2F3 PRDX1 FH TIMM13 RAD18 POLD1 KIF23 BUB1B CDKN1C NDUFA11 NUP107 HNRNPK KIF20A EBNA1BP2 CDC20 PDPN LSM4 FARSA HMGN5 EIF3I TIMM8B CHEK2 GEMIN6 GTSE1 CDC7 BIRC5 LYPLA1 RUVBL1 NTHL1 CDK4 SSB DLGAP5 SET LMNB1 DHX9 PRMT1 PLK4 MRPL4 U2AF1 PHF5A KRAS UQCRH ECHS1 MRPL12 PRIM1 EIF3K NDUFA9 NLN EEF1E1 HNRNPL MRPS28 GLDC PDCD2 PIPOX FGFR1 FBL TOP2A EXOSC7 EIF3L CISD1 COQ3 BCAT1 GNL3 GNA14 SPAG5 SMC2 ABCB7 NDUFAB1 SNRNP40 MYC SERPINH1 GMNN EIF6 HSPA9 RPS5 RUVBL2 CCND2 TCOF1 PSME3 YAP1 RNPS1 RRM2 CDCA5 LSM5 MTHFD2 TCF19 UBE2V2 BTF3 RPL27A PLK1 TCF7L1 ACAD8 PPM1G SNRPA IARS1 RPS19 ZNF22 MID1IP1 RRM1 CTNNA1 BUB3 TIMCC MRTO4 CCNB2 RPP40 VRK1 MRPS30 CDCA3 GNPDA1 PRMT3 TTK NDUFS2 KGD4 NEK2 NUCLEOLIN GLO1 DNMT1 PSMB6 RPS27 WBP11 MSH2 SINHCAF SLC25A5 CCNF CCND1
Column: Table_1.XLSX-7-ESC_gene_set-Unnamed_2
Caption: Mouse pseudotime vs. CR expression. Arrow-of-time mouse pseudotime genes applied to genes expressed in CR cells  Click here for additional data file

Genes (869): PLXDC2 ITGA9 SLC6A8 PPFIBP1 NDN EOGT PLXNA2 NUDT10 FJX1 CAMSAP2 KCNK12 CCN6 SVIL TMEM47 AKR1B1 SLC2A9 ZDHHC18 ABCG1 WDR3 PPP1R3C TES PPP1R3F BDKRB1 FAM184A FGL2 STK17A PRICKLE2 NFASC SLC35G2 HAP1 KCTD12 IL1A SRPX CES1 SORCS1 SLC25A4 CNST LMOD1 GYPC ENTREP1 CCDC86 RARB SLC1A5 APLN NOTCH4 SFN VGLL3 RILPL1 IGF2BP3 ZSCAN1 ERC1 ZDHHC14 PEG10 CHST7 PGF GPX2 ABI3BP LURAP1 PDLIM4 POU3F1 FHOD3 DFFA GATC WDR4 ARHGAP23 FHL1 H2AX PLXNB1 DPYSL4 WFIKKN1 LRFN5 DDB1 HEG1 SLC38A1 ZNF654 PRKCA CORO2B MFNG S100A13 ARHGAP24 COX7A1 KIRREL1 GPBAR1 IRX2 BOC PXN UNC45A SLC9A1 PDE7A MPRIP ELOVL4 RASIP1 RIPK4 HDAC4 PPP1R14A KIF21A FEZ1 ASPHD2 TOR4A GOLIM4 PTTG1 EGR2 OSBPL6 SYN2 SYNPO2 JCHAIN NFAT5 TNPO1 FBXO31 TNS4 SGCE NTRK2 FOXO3 COL16A1 GCLM BEND6 SULF1 FERMT3 LARGE2 TDG CYP26A1 NECAB1 DKK3 HAS3 PCSK5 ZNF670 CD40 CRYBG2 BYSL SERPINH1 STAC FYTTD1 TOP3A CDH23 CAV1 CSRP2 LRP4 MKX DSC3 SCML2 KRT16 BDKRB2 PDGFD NME1 MME PFKFB2 ZNF77 U2AF1 AHI1 PALM2AKAP2 ZCCHC3 WIF1 MTHFD2 UBASH3B HSD17B14 PDGFA BCL7C LMNB2 BEX1 ATP2A2 C2CD2 TTPAL TRIM9 KRT6B TNS1 NOL9 ABL2 LATS2 SLC1A3 GNG11 VIM FAM43B SDK2 DCBLD2 PODN COL4A2 ADGRL1 SLC35F3 COL12A1 ABCF2 ADGRG1 SS18L1 MT1E SPARC RAB9B MMP3 NRP2 FXN BICD1 GASK1B FZD8 ZP4 TRPC6 ADAMTS5 JAM3 LAMA1 GALNT14 PGAP4 CBX1 AAK1 DOCK10 SPRY2 PSMD9 KLHL2 ID3 BCAR1 REP15 NAP1L2 SH3PXD2B HSPB2 DENND2C NSG1 ST6GALNAC6 CFI LAMA4 MID1 SCML1 CDH4 PRRX1 CPE BCL2L11 GPR161 PDPN CAVIN2 POP1 TBC1D4 HSPA4L LIMA1 SNAI2 CGB1 MAMDC2 CAPN11 ANO1 SNTB2 HEPH NDUFAF4 KLHL23 TMEM40 FBXW7 IL17RD DST ZNF346 CCDC3 SYDE1 SCAF4 EDNRA SPTBN5 CALML3 DPYSL3 PDZD4 PPT2 GOSR2 DUSP6 CLDN11 CSNK2A1 FGR ACOT2 SORCS2 HOXC8 POLR3K TMTC1 DOHH SUGCT FBLN1 AMH MRGPRX3 MRPS12 NECTIN3 SAMD5 ADCY1 LIMS2 POLR1C SHE CDH13 COL17A1 NEFH SLC3A2 SERPINE1 ECRG4 ERCC8 NLRP3 NOG FBLN7 FXR2 CLXN NOP16 TRMT61A IGLL1 TAGLN MT1G EFEMP1 MAGOH DNAH2 LEF1 MED27 SOBP ARHGAP20 KCNMA1 SLC25A34 SCG5 IL24 FXYD6 DLL3 LTBP4 CABLES2 C1orf116 LIMK2 NLGN2 EPDR1 ETF1 C1QTNF4 PEG3 EFNB1 KRTDAP SNAP25 NAALADL1 DOK5 PCOLCE SPHK1 ST8SIA2 NUAK2 CRISPLD1 CARD10 CDCA4 PXDC1 TINAGL1 SERPINB5 NES LRCH2 ATP8B2 SLC16A7 RFX2 IFNLR1 ADARB1 TDRD10 CPXM1 CLMP PROS1 GPC3 TAF7L IGFBP2 DACT2 KCNH3 ACOT1 ACVR2A PLPPR2 SH3PXD2A TSHZ3 TNK2 MEF2C TMEM108 JAM2 USP11 LZTS1 KRT14 PSMG1 TOMM40 SNX11 CAMK2N1 SPON1 PER1 MEDAG LIFR GPR176 COL8A2 ZC3H12B TCEAL7 ADGRL2 TPST1 THSD1 COL14A1 MSI1 FABP5 RRP12 EGFLAM ZBTB16 SLC35E4 TMEM201 FYN CBLB COL23A1 IFI16 EXT1 KRT6A POPDC1 GM2A DNLZ CAST CD1D MBNL1 CPNE8 MIA NHS PPP1R16B AJAP1 ANKRD37 FAT2 THSD7B KRT75 SYT8 COPZ2 LRP1 TSC22D3 NRG1 QSOX2 MCAM FST GNB4 APOE ASIC2 IGSF9 GPNMB SGIP1 SSR2 DSE SCRG1 HSPA12A MGARP EVA1A HACD1 LHFPL6 OXTR DCHS1 ICAM5 LAMA3 GPATCH4 ADAMTS3 PLS3 MXRA7 GGT7 ADTRP SPRY4 KLHL29 NPTX2 SCPEP1 SMTN THBS1 PCDH7 FHL3 HOXA2 HLX RASSF9 ACOT7 TBX2 OBSCN PLD5 CTNNAL1 DRC11 MAP3K7 KRT36 C14orf132 NGFR LRRC8C COL11A1 PLXNA1 PKD2 SLC41A1 IFNE CSNK1A1 CAV2 SHF BCCIP LGR6 SVEP1 CGB5 MAP3K7CL ZNF385D RFTN1 KRT5 IL17B TUBB2B CALD1 DUSP7 TMEM59L CD200 MYOT ESS2 UTP11 SLC17A9 SEMA5A GNG4 IFFO1 COL7A1 LRRN3 AGPAT4 ARL13B PLCH2 BNC1 ARSI SLC47A1 OVGP1 CERT1 EID3 PAQR7 TLE3 FLRT2 COL4A1 LUZP1 UCN2 TIMM8A DYRK3 CCND2 FGF2 IGFBP5 MYH11 GPC1 INSL3 RNF217 SETBP1 SERPINF1 WWC2 KRI1 CDH11 PLPP1 GABBR1 GLT8D2 SLC4A3 BLCAP POLR1B MSRB3 ATXN2L CRLF1 XPR1 FAAP20 KLHL13 TMEM64 OSR1 KCNMB1 ARAP3 IGSF9B LCAT POSTN PTPRT PGAM5 SRGN RNF43 SERPINF2 LEPR WIPF1 NAP1L1 IRX1 NCS1 ASAP1 PHLDB1 EHD3 TGFBRAP1 CLIP3 ELMO1 SLCO3A1 MED1 CTU2 FGF1 SH2D5 ARMH4 VWCE ADAMTS2 CD70 NAP1L3 CADM4 CCM2 ITGB4 SCARF2 IL1B LAMB1 LBH ITPRIP FCN3 WNT5B NGF SRGAP1 SMYD1 SLC7A6 JAG1 KCNG1 ADAMTS8 UBTF MAPKBP1 TACC1 ZNF584 TNFRSF4 GJC2 NNMT AQP1 NOP56 A2M ISM1 RYR3 RNASE7 ISYNA1 SOX11 JPH2 TNNI2 TNFRSF10D CNN1 ITGA1 BMP6 ZNF219 TTYH2 ACAP1 ABCC4 KIF17 TAF1A FRZB ZNF423 ARK2N EIF5A2 IGFBP1 INTS6L TNNT1 AFAP1L2 MLLT11 ANKDD1A TRO PCDH18 GRIK5 BMP7 HES7 NRG2 MXRA5 ALYREF FBN2 WTIP SPIN1 PTPRG NT5DC3 KLK1 ASGR1 SLC27A6 PAMR1 COL5A2 MGAT1 ERF COL18A1 COL13A1 FAM110D UBQLNL ARK2C HTRA1 DNAJB6 PSG6 PIK3R1 COL8A1 SDC2 COBLL1 HEY1 USP31 MYLK ODC1 TUBB6 ARMC5 GALNT10 FMOD VCAN CSTA CLP1 DLL1 TRPC1 TIMP3 MFSD2A SCHIP1 TSHZ2 ABTB3 FMNL3 VSIR ACTA2 ARHGAP25 TMEM178A INPP1 CBLN2 RAB34 DSP PSD2 ANKRD1 TTL TSR1 ILF3 PSG5 PARD6G CACNA1C SGTA EPHB1 HAS2 ENPP2 MERTK SH3TC1 CSDC2 CDO1 SPRY1 LAYN THUMPD2 AP1S2 NRP1 AEBP1 RUBCNL TP63 NRCAM RCBTB2 NTF4 ZNF331 STK26 HIVEP1 STARD8 RYR1 CACHD1 TPM2 LGALS7 ZNF12 HYCC1 GJA1 ZAP70 MFAP5 INKA1 ZNF26 MRPS17 ELOB TCEAL2 FAM89A AMOTL1 PLCB1 ITPRIPL1 ZCCHC24 TESC DRAXIN PDE1C FBXO2 BEND3 TIMP2 MRGPRF MATN2 SARM1 NUDT11 TMEM204 PKNOX2 RUNDC3B PTPRZ1 SCD5 PHF21B MRGPRX4 RBMS3 TSPYL2 TP53AIP1 HLA-DOA CXCL14 COQ10A SLCO2A1 GAS6 NNAT RPS24 MAP4 HOXC4 HEPACAM SNCA HAPLN4 LPCAT2 PKP1 DSG3 NEDD4L DLK2 ZNF503 ITGA6 FAM216A PROCR SIX4 SSH1 RRP9 ZFP91 CLN8 DIPK2A CSPG4 ABCB1 EDNRB SV2A ACTG2 EMILIN1 TAF5 C1orf21 BICD2 BMP5 MECP2 MT1M ERG RPL41 LGALS1 C1QTNF12 PRR3 OPA3 KANK4 ANTXR1 ZNF324 NPPC PHACTR2 LRRN1 TGFB1I1 SCN4B CDK12 CPVL MAOB ADAMTS1 ZNF268 SPOCK1 KLHL42 FGF9 FLNC ANGPTL2 LRRC3B SIMC1 HIBCH PRX NR3C1 SLC36A4 SHC1 KLK8 IRX4 CYP4F2 ARG2 NELL2 SMIM3 RFLNB RGS17 CDIP1 PRPF38A PLAGL2 TENT4A IGFBP6 DEF8 HS3ST3A1 FTSJ3 EDN3 TSPAN7 ARL4A RECK ITGA11 RRS1 GNB1L GAS1 PPP2R2B AOPEP NTF3 DZIP1L GSTO1 ZNF35 NETO2 SPOP CCDC136 ZMAT3 NEFM PTPRE STAC2 PAK1IP1 NKPD1 TMEM138 SBSPON COL2A1 ARID4B IGFBP3 ITM2A GRP CALML4 THY1 NEXN NPAS4 WDR74 TAMALIN CHRNA5 CYP4F11 TUB MYL9 KCNK17 IKBIP
Column: Table_1.XLSX-8-MaSC_gene_set-Unnamed_0
Caption: Mouse pseudotime vs. CR expression. Arrow-of-time mouse pseudotime genes applied to genes expressed in CR cells  Click here for additional data file

Paper: PMC7227401 (part 4 of 5)
